Paper: PMC3032741
Gene lists read by software from the paper's tables and supplementary files (Rummagene). Names were converted to human gene symbols, whatever the organism studied; row order is not kept.

Column: pone.0016727.s003.xls-Sheet1-Unnamed_1
Caption: (out of 17,771 human genes included in the analysis) was altered upon HDAC inhibition (**Table S1**)  Alternative spliced genes decreased expression.(XLS)  Click here for additional data file
Genes (675): A2M, AARSD1, ABCA3, ABCA7, ABCB9, ABHD8, ABLIM1, ABLIM2, ACAD11, ACAP3, ACBD4, ACOT7, ACSM3, ACSS2, ACVRL1, ADGRA2, ADGRB2, ADGRD1, ADGRE1, ADGRG1, ADM, ADRB2, AFF1, AGTPBP1, AHRR, AIF1L, AKAP13, AKT1S1, AKT3, ALCAM, ALPG, ALPK2, AMDHD1, AMPD2, ANGPTL4, ANK3, ANKRD1, ANKRD13A, ANXA9, AP2A1, AP3D1, APLP1, ARAF, ARFGEF3, ARG2, ARHGAP28, ARHGAP8, ARHGDIB, ARHGEF18, ARHGEF25, ARL4C, ARMC9, ARMH1, ARRB2, ASAH1, ASCC1, ATCAY, ATL1, ATP1B2, ATP23, ATP2A3, ATP2B4, ATP5PF, ATP6V1B2, ATP6V1C2, ATP8B2, ATP8B3, AVEN, BACE1, BAIAP3, BCAM, BCAS4, BCL6, BCO2, BDNF, BMP4, BMP6, BNIP3L, BPNT2, BRD3OS, BSG, BSN, BTN2A2, C1QL1, C1QTNF6, C2CD3, C6orf89, CACNA1A, CACNA1G, CACNA1H, CADM4, CALHM3, CAPN5, CAPRIN1, CARS1, CASKIN2, CCDC97, CCL26, CCN2, CD19, CDC123, CDH1, CDH15, CDIPT, CDK5RAP3, CDKN1A, CDKN1C, CELF1, CENPF, CEP170, CERS4, CERS5, CFAP57, CFD, CGN, CHN1, CKAP4, CLCF1, CLIP2, CLMP, CLU, CNGB1, COL18A1, COL26A1, COL5A1, COL5A3, COL6A1, COQ10A, CORO1A, CORO6, COX6B2, CPA2, CPA4, CPEB4, CPM, CPT1C, CRAT, CREB3L1, CREB3L3, CRISPLD2, CRLF1, CSDE1, CTCF, CTIF, CTSH, CYP2S1, DAB1, DACT3, DAPK1, DAW1, DCXR, DENND1C, DENND2C, DES, DGAT2, DGKA, DGUOK, DHRS1, DHTKD1, DHX8, DISP2, DLC1, DLGAP4, DLX4, DMD, DMKN, DMRTA1, DNAAF3, DNAH7, DNAI4, DNAJC1, DNASE1L1, DNM1, DOP1B, DSN1, DUS3L, DUSP5, DYNC1H1, DYNLT2B, DZANK1, EFHC1, EFHD1, EFTUD2, EGLN3, ELAPOR1, ELOVL5, ENDOD1, ENO2, ENTPD2, EPB41L5, EPS15L1, ERBB3, ERN1, ERRFI1, ESPN, ETHE1, ETNK2, EVI5L, EXT1, F11R, F2R, FA2H, FABP2, FAM107B, FARSA, FBXL2, FBXO44, FBXO8, FCHO1, FCHSD1, FGD3, FGFR2, FN1, FOCAD, FOLR1, FOXM1, FRY, FUT4, FZD4, GABBR1, GABRA1, GAL3ST1, GALNT10, GAMT, GBF1, GCOM1, GDE1, GDPD1, GDPD3, GDPD5, GFPT2, GLS, GMDS, GNAO1, GNAZ, GNG7, GPR143, GPR155, GPR161, GPR176, GPRC5B, GPS1, GREB1, GRHL1, GSN, GSTA4, GSTM2, H1-0, H2AC11, H2AC6, H2BC11, H2BC15, H3C10, HABP4, HCN4, HDAC6, HDAC7, HENMT1, HEPH, HID1, HK1, HLA-DMA, HLA-DMB, HMCN1, HMGCL, HOXC10, HPCAL4, HPSE, HSD11B1L, HSDL2, HSPA2, HTRA2, HTT, IDH2, IFT122, IFT22, IFT80, IGBP1, IGFBP3, IKBKG, IL10RB, IL17RC, IL17RD, IL17RE, IL17REL, IL21R, IL27RA, INPP4B, INPP5K, INSIG1, IQCH, ITFG2, ITGA5, ITGB4, ITM2B, ITM2C, ITPR1, JADE2, JAK3, JUN, KANK1, KCNH3, KCNMB4, KCNQ2, KCTD15, KDM2A, KIAA0513, KIF12, KIF13B, KIF3C, KIFAP3, KLC3, KLK1, KNDC1, KREMEN1, LACTB, LAMA1, LAMC2, LANCL2, LARP6, LDHD, LHX2, LIMA1, LMBR1L, LMCD1, LRP1, LRP8, LRRC1, LRRC15, LRRC20, LRRC23, LUZP1, LYPD6, LZTR1, MAN1A1, MAN1C1, MAN2B1, MAP1A, MAP2K6, MAP3K12, MAP4K2, MAPK8IP1, MAPRE2, MAPT, MARK4, MAST1, MCM7, MEF2B, MEIS3, MEPCE, MEX3D, MFGE8, MFN2, MICAL2, MLXIPL, MMP17, MMP19, MMP7, MPP7, MRPL43, MSH5, MTMR11, MVP, MYH10, MYH14, MYLK, MYPN, NBEA, NBEAL1, NCALD, NCCRP1, NCKIPSD, NCOA2, NCOA7, NDRG1, NDRG4, NDUFA6, NDUFV1, NEK9, NEO1, NES, NEU1, NEURL1, NIBAN1, NIPSNAP1, NME7, NNMT, NOSIP, NOVA2, NPC1L1, NR4A1, NRBP2, NRGN, NRTN, NRXN3, NUBP2, NXN, NXPH4, OCEL1, ODC1, OLFM1, OLFML2A, ORMDL2, ORMDL3, OTOF, OTUB2, OTUD7A, P4HA2, PADI3, PAQR5, PBXIP1, PCBP4, PCDH1, PCNX2, PCYOX1L, PCYT1B, PDE1A, PDE2A, PDE4B, PDE4C, PECAM1, PEDS1-UBE2V1, PEX1, PEX16, PFN2, PGM2L1, PGPEP1, PHF19, PHKA2, PHOSPHO1, PI4K2A, PIN1, PIP4K2A, PIP5K1C, PIP5KL1, PIWIL2, PKD1L2, PKN1, PLAC1, PLCD1, PLCG2, PLCH2, PLD3, PLEKHA6, PLEKHB1, PLEKHG5, PLEKHH2, PLPPR2, PLTP, PMEL, PML, PNPO, POLN, POLR2A, PORCN, POU3F2, PPARG, PPARGC1A, PPL, PPM1J, PPP1R36, PPP2R5B, PRDM11, PREX1, PRKCG, PRKCH, PRPF40B, PRPH, PSAP, PSD3, PSG4, PSMB2, PTBP1, PTPN6, PTPRA, PTPRH, PTPRR, PTPRU, PXN, PYGB, QSOX1, RAB11FIP4, RAB3D, RAB8B, RAC2, RAP1GAP, RASD2, RASL11A, RASSF4, RCAN3, REEP1, RELL2, REPIN1, REPS2, RERE, RETREG3, RFX2, RFX3, RFXANK, RGL1, RGS14, RGS7, RGS9, RHOC, RHOU, RIMS3, RMND1, RNF167, ROR1, RPA3, RSPH3, RTL10, RTN2, RUNDC3A, RYR1, SACK1H, SAMD12, SARM1, SAXO4, SCAMP5, SCN1A, SCN4A, SCPEP1, SEC61A2, SEMA3C, SEMA4C, SEMA7A, SEPTIN6, SEPTIN9, SERINC2, SERPINE1, SERPINF1, SERPING1, SERPINH1, SFXN3, SH3PXD2A, SHKBP1, SIPA1, SIRT4, SKIDA1, SLC12A2, SLC16A6, SLC17A5, SLC17A7, SLC19A1, SLC25A10, SLC2A14, SLC2A4, SLC2A7, SLC37A4, SLC39A13, SLC44A3, SLC44A4, SLC5A5, SLC66A3, SLC6A9, SLC7A7, SLC7A8, SLFN5, SLITRK6, SMARCD3, SMPD1, SMYD3, SNRNP25, SNRPD3, SNTA1, SORBS1, SORBS2, SORT1, SP2, SPARC, SPOCK2, SPTBN2, SPTBN5, SREBF1, SRGAP3, SSBP2, ST3GAL5, ST6GAL1, ST6GALNAC2, ST7, STARD5, STARD7, STIMATE, STK32C, STRIP2, STXBP1, STYXL1, SULF1, SUSD2, SYT11, SYTL2, SZT2, TBC1D1, TCF7L1, TDRD6, TDRD7, TERF2, TEX2, TFAP4, TGFBI, TGM2, THBS1, TIMP3, TIMP4, TINAGL1, TJP1, TJP3, TLN2, TMCC2, TMEM175, TMEM255B, TMEM266, TMEM38A, TNFRSF21, TNFRSF9, TNRC6B, TOR1AIP1, TOX2, TP53I11, TP53INP1, TP53INP2, TPM1, TPPP, TPST1, TRA2B, TRAPPC9, TRIM15, TRIM45, TRMT1, TRNP1, TRPM4, TRPV2, TSPAN13, TSPAN15, TTC38, TTC39B, TTLL1, TTLL7, TTYH2, TYK2, UBE2H, UBE2W, UGP2, UNC45A, UNC5B, USB1, USH1C, USP2, USP20, VCL, VMP1, VPS13B, VSIR, VWA5A, WDR31, WDR64, WIPI1, WIPI2, WRAP53, XPC, YIPF3, YPEL3, ZBTB4, ZDHHC1, ZER1, ZFP42, ZFYVE19, ZMIZ2, ZMYM6, ZNF354A, ZNF449, ZNF488, ZNF70, ZSWIM8
